Paper: PMC6497673
Gene lists read by software from the paper's tables and supplementary files (Rummagene). Names were converted to human gene symbols, whatever the organism studied; row order is not kept.

Column: 41467_2019_9644_MOESM9_ESM.xlsx-Supplementary_table_7-Unnamed_7
Caption: Sixty somatic SVs were randomly chosen from one sample GC1**7**  Supplementary Data 7
Genes (51): ABHD17C ACAD10 ADGRV1 AHNAK2 ARB2A BRMS1 CENPS-CORT COPA CSMD1 CYSTM1 DDX47 DSN1 DTNB FBXL20 FHIT FXYD7 GABRG3 GPAT4 GPC6 GPSM1 HSPG2 INCENP INSRR IQGAP3 KCNAB2 KCNN3 KCTD14 KIF16B MAFG MEF2D MIB1 MINK1 PDE6A PLPP1 PPP1R9A PTPN12 RGS7BP RNF103 RNF13 RNF24 SCAMP4 SCN1B SLC35F3 SLC68A1 SNTG2 SOX6 SPAG17 TENM2 TOM1L2 UBR4 ZBTB40

Column: 41467_2019_9644_MOESM9_ESM.xlsx-Supplementary_table_7-Unnamed_12
Caption: Sixty somatic SVs were randomly chosen from one sample GC1**7**  Supplementary Data 7
Genes (48): ADGRV1 AHNAK2 ALDH2 ARB2A ASH1L ASIC2 ASXL2 ATXN7L1 CAPZB CEMIP CSMD1 CSNK1G2 CYSTM1 DAG1 EPHB2 FAM135B FHIT GABRG3 GATA6 GPC6 GPRC5A HPN HSPG2 IKZF3 INCENP MAN1B1 MAPK7 MINK1 MTCL2 NTSR1 OPRL1 PCBP4 PDE6A PLP2 PPP1R9A RNF103-CHMP3 RNF13 RNF24 SLAMF1 SLC25A48 SLC35F3 SLC38A9 SLCO4A1 SNTG2 SOX6 STAT5B TENM2 WARS2

Column: 41467_2019_9644_MOESM6_ESM.xlsx-GC_DEL_Hotspots-Unnamed_7
Caption: hotspots, and 869 long TDs (>1 Mb) were located at five hotspots (Supplementary Data **4**)  Supplementary Data 4
Genes (16): ARRDC5 CCSER1 CDK14 FAM20C FHIT GMDS GRIK2 IMMP2L MACROD2 NAALADL2 PDE4D PTPRD RBFOX1 SASH1 SMYD3 WWOX

Column: 41467_2019_9644_MOESM5_ESM.xlsx-in-frame-Unnamed_7
Caption: Across 168 GC samples, the breakpoints of 15,0**3**  Supplementary Data 3
Genes (573): ABCB1 ABCC11 ABHD3 ABI1 ABL1 ABLIM1 ABR ACACA ACAD10 ACAP2 ACBD3 ACER3 ADCY3 ADGRB1 ADGRL1 ADK AGAP1 AGO2 AKAP9 ALMS1 ALOX5 AMHR2 ANK3 ANKS1B ANO3 ANO5 APBA2 APIP APP ARB2A ARGLU1 ARHGAP11B ARHGAP12 ARHGAP22 ARHGAP26 ARHGAP6 ARID1B ARID2 ARPP19 ARRB1 ARSB ASCC3 ASH1L ASIC2 ASS1 ASXL1 ATAD1 ATE1 ATG4A AUTS2 BBS9 BCAS1 BCAS3 BCL3 BEAN1 BICD1 BLMH BLNK BMP6 BRAF BRAP BRAT1 BRD10 BRIP1 BTBD9 CAB39L CABIN1 CACNA1A CACNA2D1 CACNB2 CACNB4 CALN1 CBFA2T2 CCDC178 CCDC62 CCDC7 CCNB3 CCP110 CCSER1 CD320 CD44 CDC42BPA CDH1 CDH3 CDK14 CDKAL1 CEP112 CEP85L CES5A CFAP77 CHD6 CHN1 CLPTM1 CMIP CNOT1 CNTN4 CNTN5 CNTN6 CNTNAP5 COIL COL11A1 COL22A1 COL28A1 COL4A1 COL4A4 COL6A5 COP1 COTL1 CPE CPEB3 CPNE8 CPS1 CREB1 CREB5 CRIM1 CRLF3 CSMD1 CSMD3 CSNK1D CTCF CTNNA3 CUL2 CWC25 CYP4A11 CYP4X1 DACH2 DCC DCLK1 DEUP1 DGKZ DHRS3 DHRS7B DIAPH2 DKK3 DLEU7 DLG1 DLG2 DLGAP1 DMD DMTN DNAH14 DNAH5 DNAJC1 DNAJC17 DNAJC3 DNAJC8 DNAJC9 DNM3 DOCK4 DOCK6 DOCK9 DOK5 DPYD DPYSL5 DST DTL EDIL3 EDRF1 EFCAB5 EFHC2 EIF2B3 EIPR1 ELP4 EP400 ERBB2 ERBB4 ERC1 ERP44 EXD1 EXD2 EXOC4 EXOC7 EXOSC5 EYA3 EYS EZR F2 FAAP20 FAF1 FAM107B FAM169A FAM178B FANCA FANCI FARP2 FBF1 FBXL20 FBXO32 FBXO5 FBXW10B FCGBP FCHSD2 FER1L5 FES FGD5 FGFR1 FGGY FHIT FLNB FNDC3B FOSL2 FOXN1 FREM3 FRMD4A FSIP2 FUCA1 GALNS GALNT13 GBE1 GCC2 GDPD4 GDPD5 GIGYF2 GLCCI1 GLIS3 GLMP GMDS GNE GOLM2 GOLPH3 GORASP1 GPATCH2 GPHN GPN1 GPR156 GRIK1 GRK3 H2AZ2 HCN2 HDGFL3 HECW2 HEPACAM2 HM13 HNRNPH1 HPGD HPSE2 HSF2BP HSPG2 IFT56 IFT80 IGSF21 IHO1 IL1R1 IMMP2L ING5 INPP4B IQSEC1 IRAG1 ITGB6 ITPR1 KALRN KANSL1 KCNH6 KCNH7 KCNQ1 KCNT1 KDM3A KDM4C KDM5A KIAA0319L KIAA0825 KIF13A KIF1B KIF26B KIF4A KLHL22 KLRC3 KPNA1 LAMA3 LAMB4 LMAN2 LPA LPAR1 LPP LRCH1 LRP10 LRP1B LRRC7 MACO1 MACROD2 MALRD1 MAP7 MATN2 MECOM METTL6 MICAL3 MICU1 MINK1 MOXD1 MPHOSPH6 MROH8 MSI2 MTA3 MTDH MTERF3 MTHFD1L MTMR2 MTUS2 MXI1 MYCBP2 MYH11 MYLK MYO16 MYO18B MYO1D MYO3B MYO5B MYT1L NAALADL2 NAF1 NALCN NAV1 NAV3 NBEA NBEAL1 NBPF8 NCAM1 NCAM2 NCAPG2 NCOA7 NEK7 NELL1 NELL2 NEMP2 NEO1 NFKB1 NFRKB NKAIN2 NMNAT2 NOC3L NOSTRIN NOTCH1 NPLOC4 NR5A1 NRG3 NRXN1 NRXN3 NSL1 NT5E NTM NTN4 NUP98 OCLN OPA3 OPCML OSBPL10 OXCT1 P3H2 PAMR1 PAPPA2 PARD3 PARD3B PARVA PCDH11X PCDH9 PCNT PCSK5 PDE3A PDE4D PDLIM1 PDS5A PDSS2 PDZD2 PDZRN3 PDZRN4 PEF1 PHKA1 PHKB PIGU PITPNB PITPNC1 PKHD1 PKN2 PLCB1 PLCXD2 PLEC PLEKHG3 PLEKHH2 PLXND1 PNLIPRP1 POGK POSTN PPARGC1A PPP1R9A PPP2R5A PPP4R2 PRDM12 PRKCZ PRKD1 PRKG1 PRKN PRPH2 PSG3 PSMD1 PSMD2 PTCHD4 PTK2 PTPN12 PTPN2 PTPRE PTPRK PTPRN2 QKI R3HDM2 RAB28 RAB29 RAB33B RAB6A RABGAP1L RAD51B RALYL RANBP2 RANBP3 RBBP8 RBFOX1 RC3H2 RCL1 RELN RERE REXO1 RFX3 RGS11 RGS22 RHBG RIMS1 RIMS2 RIPOR1 RIPOR3 RNF125 RNF135 RNF40 RNPEP RPS6KA2 RSRC1 RTKN RTN1 RUNX1 RUNX2 SASH1 SBF2 SCAMP1 SCAPER SCARB1 SCN1A SCN1B SCRIB SCRT1 SDCCAG8 SEC14L2 SEC23A SEC23IP SEC24B SECISBP2 SEMA3E SENP2 SGCZ SH3PXD2A SHANK2 SHC4 SIK1 SIN3A SLC17A1 SLC25A21 SLC2A13 SLC39A11 SLC9D1 SLMAP SMARCC1 SMARCC2 SMYD3 SNTG2 SNX13 SNX31 SNX32 SOAT2 SOBP SORCS1 SOX6 SP3 SPAG11B SPAG16 SPAG17 SPAST SPATA17 SPC24 SPECC1L SPSB2 SRPK2 ST3GAL3 STAB2 STARD13 STAT5A STAT6 STAU2 STK24 STK3 STRBP STS SUFU SUGCT SUPT3H SV2C SYMPK TAF4 TAFA1 TANC1 TASP1 TBC1D4 TBC1D8 TBCD TBL1X TCF7L2 TDG TDRD1 TDRD5 THSD4 THSD7A THUMPD3 TLK1 TLN2 TM7SF3 TMCC1 TMEM117 TMPRSS15 TNFRSF8 TNIP2 TNRC18 TNRC6B TOGARAM1 TPD52L2 TPH1 TPRG1 TRAPPC12 TRIM49B TRIP12 TSC1 TTC28 TTC39A TTLL6 UBN1 UBR4 UBR5 UGT1A9 ULK4 UQCRC2 USH2A USP24 USP47 VAV3 VIPAS39 VPS13B VPS13D VPS37A VPS53 VPS8 VSTM4 VWA2 WDR70 WWOX XXYLT1 ZCCHC14 ZEB1 ZFAND3 ZGRF1 ZNF365 ZNF385B ZNF395 ZNF678 ZNF709 ZNF799 ZNRF3 ZRANB3 ZSWIM9

Column: 41467_2019_9644_MOESM5_ESM.xlsx-in-frame-Unnamed_12
Caption: Across 168 GC samples, the breakpoints of 15,0**3**  Supplementary Data 3
Genes (573): AAK1 ABCB1 ABI1 ABLIM1 ABR ACACA ADAM32 ADCY5 ADGRB1 ADGRB2 ADIPOR2 ADK AGAP1 AGBL1 AGPAT3 AHSA1 AK8 ALDH2 ALMS1 ANGPT2 ANK3 ANKIB1 ANKRD26 ANKRD28 ANKRD31 ANKS1B ANO10 ANO5 ANXA13 APBA2 APP ARB2A ARGLU1 ARHGAP11A ARHGAP26 ARHGAP39 ARHGAP6 ARHGEF18 ARID1B ARID2 ARID5B ARMC9 ARPP19 ARSF ASCC3 ASIC2 ASS1 ASXL3 ASZ1 ATXN7L1 AVIL BABAM2 BCAS1 BCAS3 BICD1 BIRC6 BLTP3B BMPER BRAF BRAP BTBD9 C3orf70 CACNA1G CACNA2D1 CACNB2 CAPZB CATSPERE CCDC138 CCDC14 CCDC170 CCDC178 CCDC33 CCDC7 CCSER1 CD44 CDC42BPA CDH1 CDH13 CDK14 CDK17 CEP112 CES5A CFAP43 CHD6 CHMP4B CHN1 CHN2 CHRDL1 CKAP5 CMIP CNNM2 CNTN5 CNTNAP5 COL11A1 COL22A1 COL25A1 COL28A1 COL4A1 COL4A5 COL6A5 COLEC11 COP1 CPEB3 CPNE9 CPS1 CREB1 CREBBP CRIM1 CSMD1 CSMD3 CTNNA3 CXADR CYP4A22 CYP4F2 DACH2 DCAF1 DCC DCLK1 DEDD2 DENND1A DGKK DHRS3 DHX37 DIAPH2 DIP2A DISC1 DLG1 DLG2 DLGAP1 DMD DNAH5 DNAJC17 DNAJC3 DNM3 DOCK3 DOCK4 DOCK6 DOCK9 DOK3 DOK5 DPM1 DPM2 DPYD DTNB DUS2 EDRF1 EFHC2 EGFR EIF4G1 ELP4 EP400 EPC1 EPHA4 EPS15 ERBB2 ERBB4 ERC1 ESF1 ESYT2 EXOC4 EYA3 EYS EZR F2 FAAP20 FAF1 FAM178B FAM193A FANCA FANCI FANCM FARP2 FBXO16 FBXO42 FBXW10 FCGBP FER1L5 FGD4 FGD5 FGFR1 FHIT FLNB FNDC3B FOSL2 FREM3 FRMD4A FXYD7 GALNTL6 GAP43 GATA4 GBE1 GCC2 GDPD5 GFOD1 GLDC GLIS3 GLRA3 GMDS GNA12 GOLM2 GOLPH3 GON4L GOT2 GPATCH2 GPHN GPR156 GRIK1 GRIK2 GRK3 GRM7 GSAP GSDMB GSTT1 H2AZ2 HCN2 HDAC8 HECW2 HEPACAM2 HIP1R HM13 HMBOX1 HNRNPH1 HPS5 HPSE2 HSD17B4 HSPG2 IFT80 IKZF3 IL36R IMMP2L ING5 INPP4B INPP5D INTS9 ISM1 ITGA8 ITPR1 ITPR2 JAK2 KALRN KCNB2 KCNH6 KCNIP4 KCNQ1 KCNQ5 KCNT1 KCNU1 KDM4C KDM5A KIAA0825 KIF1B KIF24 KIF26B KIF4A KLF16 KLRC2 KPNA1 LAMA3 LAMC3 LGR6 LHFPL3 LHPP LIPN LPAR1 LPCAT3 LPP LRBA LRP1B LRPPRC LRRCC1 LRRTM3 LUC7L2 M1AP MACO1 MACROD2 MALRD1 MAN2B1 MAP3K5 MAP4 MAP6 MARCHF1 MATN2 MCM9 MCU MCUB MECOM MED13 MED17 MED26 METTL25B MICAL2 MINK1 MIXL1 MLIP MMP14 MOSMO MROH8 MSI2 MSRA MTERF3 MTMR2 MTRF1L MTUS2 MUC15 MUC19 MYBBP1A MYCBP2 MYH11 MYMK MYO16 MYO1B MYO5B MYO6 MYO7A MYT1L N4BP1 NAALADL2 NALCN NAV2 NAV3 NBEA NBEAL1 NCAM1 NCAM2 NCAPG2 NCOA6 NCOA7 NEK1 NEK7 NELL1 NELL2 NEMP2 NENF NEO1 NF1 NF2 NFATC3 NIBAN2 NKAIN2 NOSTRIN NOVA2 NPR3 NR5A1 NRG3 NRXN1 NRXN3 NSL1 NT5E NTM NUCKS1 OLA1 OPCML OPHN1 OSBPL8 OXCT1 P3H2 P4HA1 PAK1 PALS1 PAMR1 PARD3 PARD3B PARD6B PAX7 PCBP2 PCDH11Y PCDH15 PCDH9 PCNT PCSK5 PDE4D PDE4DIP PDGFRL PDLIM5 PDS5A PDZRN3 PHKA1 PHKB PIP4K2A PITPNB PITPNC1 PKHD1 PKN2 PLA2G12B PLCB1 PLCG2 PLCXD3 PLEC PLEKHD1 PLEKHH2 PNLIPRP2 POLN POSTN POU2F1 PPARGC1A PPM1L PPP1R2 PPP1R9A PPP3CC PPP4R2 PRDM10 PRDM12 PRKCA PRKD1 PRKG1 PRKN PRPF6 PRPSAP1 PSG5 PTCHD4 PTK2 PTPN2 PTPRE PTPRK PTPRN2 QKI R3HCC1L R3HDM2 RAB23 RABGAP1L RABL6 RAD51B RANBP3 RAPGEF4 RBFOX1 RBM20 RBMS1 RELB RERE RETREG3 RFX3 RGS22 RIMS1 RIMS2 RNF157 RNF212B RNF216 RNF220 RNF38 ROBO2 RPS4X RPS6KA2 RPS6KC1 RPTOR RRP36 RSBN1L RTN4IP1 RUNX1 RUNX2 SAE1 SART1 SASH1 SCAMP1 SCAPER SCML4 SCN4B SDCCAG8 SEC23A SEC23IP SECISBP2 SELPLG SEMA3E SENP2 SEPTIN9 SERGEF SETD7 SGCZ SHC4 SHROOM2 SIK1 SIN3A SIRPA SKAP1 SKI SLC15A1 SLC17A1 SLC22A23 SLC24A3 SLC25A21 SLC25A25 SLC26A3 SLC2A2 SLC30A9 SLC35D4 SLC35E3 SLC38A11 SLC39A11 SLC41A1 SMYD3 SNTG2 SNX13 SNX31 SORBS1 SPAG11A SPAG16 SPAST SRPK2 ST7 STAB2 STARD13 STAT3 STAT5A STK3 STK4 STRBP STRN STS STXBP5L SULT2B1 SUPT3H SV2C SYNJ1 SYTL2 TAF2 TAF4 TAFA1 TANC1 TANGO6 TBC1D22A TBC1D4 TBC1D8 TBCD TDG TDRD1 TDRD5 TENM3 TENM4 TEX10 TFDP1 THSD4 THSD7A TLK1 TLL1 TLN2 TM7SF3 TMCC1 TMEM117 TMEM184B TMEM232 TMPRSS15 TNFAIP8 TNFRSF8 TPRG1 TRAF6 TRIM49C TRIP12 TRMT11 TRUB1 TTC28 TTLL6 UBE2W UBN1 UGT1A3 UGT1A9 UGT8 ULK4 USH2A USP24 USP49 VAV3 VPS13B VPS35L WARS2 WDFY2 WWOX XPNPEP3 XXYLT1 ZFAND3 ZFPM2 ZNF385B ZNF443 ZNF718 ZRANB3

Column: 41467_2019_9644_MOESM5_ESM.xlsx-out-of-frame-Unnamed_7
Caption: Across 168 GC samples, the breakpoints of 15,0**3**  Supplementary Data 3
Genes (774): ABCA10 ABCC4 ABCD3 ABCG1 ABHD17C ABLIM2 ACAD10 ACADM ACBD6 ACER3 ACLY ACSM2A ACYP2 ADA ADAM10 ADAM23 ADAMTS9 ADGRB1 ADGRV1 ADK ADORA1 AGAP1 AGBL3 AGBL4 AGMO AGTPBP1 AHI1 AK5 AKAP12 AKAP9 ALPK2 AMOTL1 ANAPC13 ANKRD18A ANKRD26 ANKRD46 ANKS1B ANO3 ANO6 ANXA4 AP2A2 APC APLP2 APOL3 ARHGAP19 ARHGAP24 ARHGAP26 ARHGAP32 ARHGAP39 ARHGEF2 ARHGEF38 ARID1B ARID2 ARID5B ARIH1 ARIH2 ARL5B ARPIN-AP3S2 ARSK ASAP1 ASAP2 ASB14 ASB9 ASCC1 ASCC3 ASIC2 ASXL1 ATAD2 ATAD2B ATF6 ATP1B1 ATP2A1 ATP2A2 ATP2C1 ATP2C2 ATP6V0A1 ATP9A ATXN7L1 BABAM2 BAIAP2 BAZ1B BBS9 BCAS3 BCL3 BIRC6 BLM BMP6 BRINP3 BTBD9 BTN3A2 C16orf89 C3orf52 C8orf34 CABCOCO1 CABLES1 CACNA1G CACNA2D2 CADPS2 CAPZB CASP9 CBX5 CC2D2A CCDC150 CCDC158 CCDC178 CCDC38 CCDC91 CCSER1 CD109 CDC14A CDC42BPA CDC73 CDH1 CDK12 CDK14 CDK5RAP2 CDKL3 CELA2A CEP85L CERKL CFAP61 CFAP69 CFAP96 CFHR4 CHD2 CHRDL2 CHRNA7 CIMIP7 CLCN5 CLDN10 CLDN18 CLSTN3 CLTCL1 CMBL CMIP CNBD1 CNNM2 CNTD1 CNTN3 CNTNAP2 CNTNAP5 CNTRL COBL COL23A1 COL5A3 COPA CORIN CPA6 CPNE5 CPNE8 CPS1 CSAD CSMD1 CSMD2 CSMD3 CSNK1G3 CSTPP1 CTNNA3 CTNND2 CTSH CUBN CUEDC1 CWH43 CYB5R5 DAZAP1 DCDC2 DDX10 DEAF1 DENND1B DENND2C DEPDC5 DERL1 DESI2 DGKD DGKI DHCR7 DHX57 DIAPH2 DIS3L2 DLG2 DMD DMXL1 DMXL2 DNAH14 DNAH6 DNAH8 DNAJA1 DNAJC3 DOCK5 DOP1A DOP1B DPP10 DPY19L3 DRC8 DROSHA DSCAM DSG2 DSN1 DTNB DYM EDEM2 EFCAB13 EFCAB5 EHBP1 EIF4E2 EIF4E3 EIF4ENIF1 EIPR1 ELMO1 ELMOD1 ELP4 ENPP2 EP300 EPB42 EPHA6 EPHB1 EPHX2 ERN1 ETV6 EXD3 EXOC4 EXOC6B EXT1 EYA2 EYS FAF1 FAM135A FARP1 FAT4 FBLN5 FBN1 FBXL20 FBXW10B FBXW4 FBXW8 FCHSD2 FER FGD4 FGFR2 FHAD1 FKBP8 FMN1 FMNL2 FNDC3A FNDC3B FNDC5 FNIP1 FNIP2 FOCAD FOXP1 FRA10AC1 FRMD4B FRMPD4 GALK2 GALNT7 GARIN2 GARRE1 GATM GIPC2 GIT2 GLE1 GLS GMDS GNAO1 GNAQ GOLPH3 GPAT4 GPATCH8 GPC6 GPHN GPSM1 GRAMD2B GRHL2 GRIA2 GRIA3 GRIA4 GRID2 GRIK2 GRIN2A GRIN2D GRIP1 GRM8 GSAP GSDME GSG1L GTF2H3 GTF3C1 GUCD1 HACD2 HAPLN3 HBS1L HCN1 HDAC4 HDGFL3 HECTD2 HK2 HMCN1 HMGA2 HNF4G HPS3 HPSE2 HSD17B12 HSF2BP HSP90AA1 HTR2B HUNK HYDIN IARS1 IBTK IFT140 IFT52 IKZF3 IL10RA IL1RAPL1 IL1RAPL2 IMMP2L INAVA INSR INTS4 IQCB1 IQCK IQGAP3 IQSEC1 IRAG2 ITFG1 ITGA1 ITGAV ITIH3 ITPR1 JAK2 JARID2 JMJD1C KALRN KCNH4 KCNIP4 KCNK2 KCNK4 KCNN3 KCNQ1 KDM1A KDM4C KHDRBS2 KHDRBS3 KIAA0319L KIAA1328 KIF13B KIF16B KIF1B KIF26B KLRF1 KMT2C KRT14 KSR2 L2HGDH LAMA2 LAMA5 LAPTM4A LAPTM4B LARP1 LEMD1 LIN7A LMNTD1 LMO7 LMOD1 LMX1A LOXL1 LPA LPP LRBA LRMDA LRP1B LRP4 LRP5 LRRC69 LTBP1 LTBP2 MACO1 MACROD2 MAD1L1 MAGI1 MAGI2 MALRD1 MAN1A2 MAN2B2 MAP3K1 MAP3K3 MAP4K4 MASP2 MBD5 MCOLN2 MCU ME2 MED27 MGAT4A MIB1 MICU1 MID1 MIPOL1 MMP16 MMS19 MROH8 MROH9 MSI2 MST1R MTCL2 MTDH MYH15 MYNN MYO15A MYO16 MYO1D MYO5B MYO9A MZT2B N4BP1 NAALADL2 NAP1L4 NAV3 NBAS NBEAL1 NBPF1 NBPF9 NBR1 NCAM2 NCKAP1 NCMAP NCOA7 NCOR2 NEB NEBL NEGR1 NEK3 NEK4 NELL1 NEMF NF1 NHSL3 NIPBL NKAIN2 NKAIN3 NKD1 NOTCH2 NOX4 NPAS3 NPC1 NPM1 NR2C1 NRG3 NTM NTN4 NTNG1 NTRK3 NUP153 NUP93 OLFML1 ORC2 PACRG PADI2 PADI4 PAFAH1B1 PALM2AKAP2 PAM PAPPA2 PARD3 PARD3B PATJ PAWR PBRM1 PBX3 PCDH15 PCSK5 PDE4D PDE6A PDHX PFDN4 PGAP1 PHACTR1 PHC3 PHF2 PHF20 PHF21A PHF3 PIK3C2G PIP5K1A PIP5K1B PITPNC1 PKHD1 PLA2G4F PLAAT5 PLCB1 PLD2 PLEKHA7 PLPP1 PMVK PPM1E PPP1R12B PPP1R16B PPP1R9A PPP4R3A PRDM14 PRDM16 PREX2 PRIM2 PRKAR1B PRKCI PRKCQ PRKDC PRKG1 PRKN PRPF40A PRTFDC1 PSMD1 PTEN PTK2 PTPN12 PTPN3 PTPRG PTPRN2 PTPRR PUM1 PWP2 PZP RAB10 RAB25 RABGAP1L RABL6 RAD51B RALA RALGAPA1 RALGPS1 RANBP17 RANBP9 RAPGEF4 RAPGEF6 RARB RASA2 RASEF RB1 RBL1 RBM27 RBM39 RBPMS RCAN1 RCL1 REEP1 RELCH RELN RGS7BP RIN2 RIOK3 RIPK2 RIPOR2 RNF19A RNF32 RNGTT ROR1 RPRD1B RPRD2 RPS6KA5 RSBN1L RSF1 RSRC1 RUNX1 SAE1 SAMD12 SAR1A SARM1 SART3 SASH1 SCCPDH SCYL3 SDCCAG8 SDHA SDK1 SEC23IP SEMA5A SENP6 SEPTIN7 SERINC5 SETD5 SETMAR SEZ6 SEZ6L SFI1 SGK1 SH3RF3 SHANK2 SHISA9 SHROOM3 SIM1 SIRAL2 SIRPB1 SKIC8 SLAIN2 SLC10A6 SLC10A7 SLC12A2 SLC13A1 SLC15A3 SLC1A2 SLC22A23 SLC24A4 SLC35D4 SLC35F1 SLC35F3 SLC38A12 SLC39A11 SLC39A14 SLC47A1 SLC5A7 SLC6A4 SLC9A4 SLC9A8 SLIT2 SMAD4 SMAGP SMARCC1 SMIM14 SMYD3 SND1 SNTB2 SNX25 SNX29 SNX31 SNX9 SOAT2 SORCS3 SORL1 SOS1 SOX5 SP140 SP7 SPAG16 SPAG9 SPAM1 SPATA17 SPATS2 SPECC1 SPIDR SPINK4 SRGAP1 SRGAP3 SRPX2 SRRM2 SSUH2 STARD10 STARD3 STAU2 STIL STK3 STK32B STK39 STPG2 STXBP5 SUCLG2 SUGCT SULF2 SVOPL SYN3 SYNCRIP SYT12 SYT14 SYT9 SYTL3 TACC2 TAFA4 TANGO6 TARBP1 TASP1 TBC1D14 TBC1D31 TBC1D5 TBC1D8 TBCD TBCE TBCK TBXAS1 TCAIM TCF12 TCF7L2 TENM1 TEX11 TGM4 THSD4 TIMMDC1 TLCD4-RWDD3 TLK1 TLL1 TM9SF4 TMC7 TMEFF1 TMEM116 TMEM117 TMEM181 TMEM245 TMTC1 TMTC2 TNFRSF10C TNNI3K TNNT3 TNRC18 TNS1 TOGARAM1 TOP1 TOP1MT TOP3A TOPBP1 TOR1B TRAPPC13 TRAPPC3L TRAPPC9 TRIM14 TRMT11 TSC2 TTC27 TTC28 TTC7A TTN TTPAL TUSC3 TXK UBE2I UBN2 UBR2 UBR4 UBTD2 UBXN4 UGGT2 UGT1A1 ULK4 UNC13B UNC13C UNC5D UNC80 UNK URI1 USP18 USP25 USP37 UTRN UVRAG VCL VPS13A VPS13B VRK2 VTA1 VTI1A VWA8 VXN WDFY4 WDPCP WDR18 WDR64 WDR7 WNK3 WNT11 WWOX XRCC5 YAE1 YAP1 ZC3H15 ZCCHC2 ZCWPW1 ZDHHC13 ZFAND3 ZFAT ZFP14 ZFPM2 ZMYM2 ZNF536 ZNF544 ZNF609 ZNF618 ZNF98

Column: 41467_2019_9644_MOESM5_ESM.xlsx-out-of-frame-Unnamed_12
Caption: Across 168 GC samples, the breakpoints of 15,0**3**  Supplementary Data 3
Genes (779): AAK1 ABCA5 ABCC4 ABHD12 ABLIM2 ACADSB ACBD6 ACLY ACSM2B ACSS2 ACYP2 ADAM10 ADAM23 ADAMTS2 ADAMTS9 ADAMTSL1 ADCY8 ADGRB3 ADGRG6 ADGRV1 ADK ADNP AFG2B AGAP1 AGBL1 AGBL3 AGBL4 AGO2 AGTPBP1 AIDA AKAP9 ALPK2 AMBRA1 AMDHD1 ANGPT1 ANKH ANKRD18A ANKS1B ANO1 ANO10 AP1G1 APC APC2 APOBEC3F ARHGAP19 ARHGAP24 ARID1B ARID2 ARIH1 ARMC7 ARMC8 ARMC9 ARMH3 ARPIN-AP3S2 ARSG ARSK ASAP1 ASAP2 ASB9 ASCC3 ASH1L ASIC2 ASXL1 ASXL2 ASXL3 ATAD2 ATAD2B ATL3 ATP2B4 ATP6V0A2 ATXN10 ATXN7L1 AZIN2 BABAM2 BAZ1B BBS9 BCAS4 BCR BIRC2 BIRC6 BLM BPI C16orf89 C3orf52 C3orf62 C5 C8orf34 CA10 CA5A CABCOCO1 CABLES1 CACHD1 CACNA1G CACNA2D2 CACNB2 CADPS2 CAPZB CARS1 CASP10 CATSPERB CBFA2T2 CC2D2A CCDC110 CCDC158 CCDC170 CCDC33 CCNB3 CCSER1 CD44 CDC42BPA CDC73 CDH4 CDK14 CDK5RAP2 CELF6 CEP162 CEP41 CEP85L CFAP53 CHD1 CHD2 CHID1 CHRNA7 CLCNKA CLK4 CLSTN2 CLYBL CMIP CNBD1 CNTD1 CNTN3 CNTNAP2 CNTNAP5 CNTRL COBL COL27A1 COP1 CORIN COTL1 CPA6 CPNE5 CPS1 CRACDL CSMD1 CSMD2 CSMD3 CSNK1G3 CTIF CTNNA3 CTNND2 CTSH CUBN CYBRD1 DAB1 DAZAP1 DCAF5 DCDC2 DCLK2 DDX10 DDX42 DECR1 DENND1B DENND2C DERL1 DET1 DGKI DIAPH2 DIAPH3 DIS3L2 DKK2 DLG2 DLG5 DMD DMXL1 DNAH12 DNAH14 DNAH6 DNAH8 DNAH9 DNAJC3 DNAJC5B DOCK5 DOK5 DOP1B DPP10 DPP6 DPYSL3 DPYSL5 DRC8 DROSHA DSG2 DTNBP1 EFCAB5 EFHD2 EHBP1 EIF4E3 EIF4ENIF1 EIF4G1 EIPR1 ELMOD1 ELP4 EPB41L1 EPB42 EPC2 EPHA6 EPHA7 ETV6 EVC EXD3 EXOC4 EXOC6B EXOC7 EXOSC7 EXT2 EYA2 EYA3 EYA4 EYS EZH1 FAF1 FAM135A FAM135B FAM171B FARP1 FBLN5 FBXW10 FBXW8 FCHSD2 FER FGD1 FGFR2 FKBP15 FKBP8 FMN1 FNDC3A FNDC3B FNIP1 FNIP2 FOCAD FOSL2 FOXP1 FRMD3 FRMD4A FRMD4B GABBR2 GADL1 GALK2 GALNT6 GALNT7 GARIN2 GARRE1 GATA6 GBF1 GIGYF2 GIPC2 GIT2 GLE1 GLO1 GLRA2 GLS GMCL1 GMDS GNAQ GOLGA2 GOLIM4 GPC6 GPHN GPR107 GPR137B GPRC6A GRAMD2B GRHL2 GRHL3 GRIA2 GRIA3 GRID1 GRIK2 GRIN2D GRK7 GRM8 GSAP GSG1L GTF3C3 GTPBP10 GTSF1 HACD4 HBS1L HCN1 HDAC4 HDAC9 HECW1 HGS HINT3 HMCN1 HMGCR HNF4A HNF4G HNRNPLL HPS3 HS3ST4 HSF2BP HSP90AA1 HTRA1 HUNK IARS1 IFT140 IKZF3 IL1R1 IL1RAPL1 IL1RAPL2 IMMP2L INAVA INTS9 IQCB1 IQCK IRAG2 ITGAV ITPR1 ITPR2 JAK2 JARID2 JMJD1C KALRN KAT6B KATNIP KCNB1 KCNB2 KCNH1 KCNH4 KCNK2 KCNK4 KCNMA1 KCNQ1 KCTD15 KDM1A KDM4C KHDRBS2 KHDRBS3 KIAA1328 KIF13A KIF13B KIF26B KMT2C KRAS KRT26 L3MBTL2 LAMA2 LAMA3 LARP1 LEMD2 LGR5 LGR6 LHFPL3 LMBR1 LMO7 LPA LPP LRBA LRMDA LRP1B LRP4 LRP5 LRRC28 LRRIQ4 LRSAM1 LTBP1 LUC7L2 MACROD2 MAGI1 MALRD1 MAN1B1 MAP3K1 MAP3K12 MAP3K20 MAP4K5 MAPKAPK5 MASP2 MATN2 MBOAT2 MBTD1 MCU MDN1 ME1 MED27 MEGF11 METTL15 MFSD1 MICU1 MID1 MIGA1 MIPOL1 MITF MKS1 MMP16 MMP25 MMS19 MON2 MPP3 MPPED1 MROH1 MROH8 MRPL13 MSH2 MSH4 MSI2 MTCL2 MTMR1 MUC17 MYH15 MYH9 MYLK MYO16 MYO18A MYO3A MYO5B MYO5C MZT2A N4BP1 NAA15 NAALADL2 NARS2 NAV2 NAV3 NBAS NBEAL1 NBPF10 NBPF8 NCAM2 NCKAP1 NCOR2 NEBL NEDD4 NEGR1 NEK11 NELL1 NEU3 NFX1 NKAIN2 NLRC5 NOS1AP NOTCH1 NOX4 NPAS3 NPC1 NPEPPS NPM1 NPNT NR1H3 NR2C1 NRG3 NSMCE2 NT5C3B NTM NTN4 NTSR1 NUCKS1 OAZ2 OGFOD1 ORC5 PACRG PADI2 PALM2AKAP2 PAM PAPPA2 PARD3 PARD3B PARVG PATJ PBRM1 PBX3 PCSK5 PDCD6 PDE1A PDE4D PDE6A PDE7B PDE9A PEPD PFDN5 PGAP1 PGAP3 PGM5 PHACTR1 PHF2 PHF20 PHF3 PHTF2 PIK3C2G PITPNC1 PKP2 PLA2G2D PLA2G4F PLB1 PLCB1 PLD2 PLD5 PLEKHA1 PLEKHA7 PLPP1 PNPLA7 PPFIA2 PPFIBP2 PPP1R16B PPP3CC PPP4R3A PPTC7 PRDM14 PRDM16 PREX2 PRKCA PRKDC PRKG1 PRKN PRMT3 PRPF39 PRPF40A PRPS2 PRTFDC1 PSMD1 PTCHD3 PTCHD4 PTEN PTK2 PTPN11 PTPRG PTPRM PTPRN2 PUM1 PUM2 PZP RAB10 RAB11FIP4 RABGAP1L RAD51B RANBP17 RANBP9 RAP1GAP2 RAPGEF4 RARB RASA1 RASGEF1A RASGRF1 RB1 RBBP8NL RBL1 RBM34 RBPMS RELN RIC1 RIMS2 RIMS4 RIN3 RIPOR3 RNF20 RNLS ROR1 RORA ROS1 RPS3A RPS6KA2 RPS6KB1 RSBN1L RSF1 RSPO3 RSU1 RTN4IP1 RUNX1 RXRG SACK1B SAMD12 SAMHD1 SAR1B SARM1 SART3 SASH1 SCARA3 SCCPDH SCHIP1 SDC2 SDCCAG8 SDK1 SEMA4A SEMA5A SENP6 SEPTIN7 SERINC5 SETD5 SFI1 SGCZ SH3PXD2B SH3RF3 SH3YL1 SHANK2 SHC4 SHISA6 SHROOM3 SIRPA SIRT5 SLAIN2 SLAMF1 SLC10A6 SLC12A2 SLC12A5 SLC1A2 SLC22A23 SLC25A48 SLC26A7 SLC35D4 SLC35E3 SLC35F1 SLC35F3 SLC37A1 SLC38A9 SLC39A11 SLC41A1 SLC41A2 SLC47A1 SLC6A4 SLC9A2 SLC9A5 SLC9A6 SLIT2 SLMAP SMAD4 SMARCC1 SMG5 SMIM14 SMYD3 SND1 SNTB1 SNX29 SNX31 SORL1 SOS1 SP140 SPAG16 SPATA17 SPECC1 SPIDR SRGAP1 SRGAP3 SRRM1 SSBP3 ST14 ST7 STIMATE STK3 STXBP5 SUCLG2 SUGCT SULF2 SULT2B1 SUN3 SUSD1 SVOPL SYT12 SYT17 SYTL3 TAF5 TAF8 TAFA4 TANGO6 TASP1 TBC1D14 TBC1D31 TBC1D5 TBC1D8 TBXAS1 TCAIM TCF12 TCF7L2 TDRD12 TEKT5 TENM1 TENM2 TENM4 TERF2 TEX11 TEX2 TFB2M TFR2 TGFB3 THAP12 THSD4 TIMMDC1 TLCD4-RWDD3 TLL1 TM9SF4 TMEFF1 TMEM116 TMEM117 TMEM245 TMEM35A TMTC1 TMTC2 TNFRSF11A TNIK TNKS2 TNNI3K TNRC18 TNS1 TOGARAM1 TOP1 TOP1MT TOP2A TOPBP1 TP73 TPD52L2 TRABD2B TRAF2 TRAPPC13 TRAPPC9 TRMT11 TRPM2 TSPAN5 TTBK1 TTC27 TTC28 TTC29 TTN TTPAL TUFT1 TYK2 UBE2W UBE3B UBR2 UBXN4 UFSP2 UGT1A1 ULK4 UNC13B UNC13C UNC5D UNC80 UQCC1 URI1 USP10 USP25 USP37 UST UTRN VPS13A VPS13B VPS4A VRK2 VWA8 VXN WDFY4 WDPCP WDR3 WDR64 WDR7 WDR70 WDR75 WWOX XKR5 XRCC5 YAE1 YBX3 YPEL2 ZC3H3 ZCCHC2 ZDHHC14 ZFAND3 ZFAT ZFP14 ZFP64 ZFPM2 ZFR ZMAT4 ZMYM2 ZNF341 ZNF521 ZNF556 ZNF609 ZNF99 ZNRF1 ZPBP2 ZUP1
